Paper: PMC10261918
Source: Rummagene, which extracts columns of genes from supplementary tables. Genes are given as human symbols even where the study used another organism, and not in the table's order.

Column: ccr-22-2242_ts1-9_suppts1-9.xlsx-S2-Supplementary_Table_S2_Summary_of_genes_analyzed_by_targeted_error-correction_sequencing_TEC-Seq
Caption: Supplementary Tables S1-S9  Click here for additional data file
Genes (46): BRCA1, PIK3R1, AKT1, CCND1, GNAS, POLE, TSC1, CCND2, MYCN, PTEN, CDKN2A, ESR1, EZH2, ROS1, VHL, MAP2K1, IDH2, PIK3CA, CTNNB1, DNMT3A, FLT3, TSC2, MTOR, NTRK2, RB1, BRCA2, RNF43, ATM, NPM1, NTRK1, JAK2, POLD1, FGFR2, NTRK3, MET, PALB2, FGFR3, NRAS, CCND3, HRAS, PTCH1, FGFR1, IDH1, PIK3CB, MYC, TERT

Column: ccr-22-2242_ts1-9_suppts1-9.xlsx-S6-Unnamed_2
Caption: Supplementary Tables S1-S9  Click here for additional data file
Genes (36): KRAS, TERT, KIT, IDH1, BRAF, AKT1, ALK, FGFR1, RB1, ROS1, BRCA1, PTEN, FLT3, ERBB2, MAP2K1, TSC2, PIK3CA, POLE, MET, PTCH1, ATM, AR, CCND1, TSC1, FGFR2, RET, NTRK3, NRAS, EGFR, RNF43, DNMT3A, CDK6, PALB2, GNAS, TP53, BRCA2

Column: ccr-22-2242_fig_s2_suppfs2.pdf-0-Unnamed_0
Caption: (A) PA scores were assessed across sequenced plasma (n=139) and matched white blood cell (n=32) samples from patients analyzed in the study cohort to determine a threshold for determination of aneuploidy in plasma. A PA score of 4.90, which was the maximum score observed in WBC DNA samples, was selected as the threshold for determination of aneuploidy in plasma. (B) Distribution of PA scores in the panel of 32 matched normal WBC samples analyzed for this study and an independent held out set of 56 WBC normal samples that were processed and analyzed using the same targeted panel and sequencing approach (Methods). The maximum PA score observed for both normal panels was 4.90, supporting the use of this value as the threshold for determination of aneuploidy in plasma. No significant differences were observed in the median PA score (indicated by dotted lines) for each normal panel. (C) Comparison between plasma aneuploidy scores and tumor fraction scores determined using an orthogonal method (ichorCNA) in matched normal DNA (blue) and plasma samples from all timepoints (yellow), plasma samples with detectable tumor-derived sequence mutations (orange) and plasma timepoints with undetectable sequence alterations (grey). Non-zero ichorCNA tumor fraction values were assigned to most samples resulting in significant overlap between the distributions of tumor fractions in plasma and matched normal DNA samples. In contrast, comparisons performed using plasma aneuploidy scores revealed significant differences in the distribution of assigned values across matched normal DNA samples (reflecting normal ploidy) and plasma samples (reflecting tumor aneuploidy). (D-I) Statistical modelling of MAF dynamics was performed using a set of known tumor-specific mutations previously characterized in Phallen et al, Science Transl Med, 2017 from a mixture of DNA from tumor cell lines spiked into unrelated wild-type DNA at dilutions ranging from 0.1-100%. Mutations in this set with replicate data were evaluated for (D, G) variability in MAF estimate followed by (E, H) calculation of the coefficient of variation (CV), and (F, I) finally projection of the relative percentage uncertainty in the MAF estimate. Analyses of mutation data from Phallen et al (2017) are shown in (D-F) and results from a simulation study of 30 mutations ranging in MAF from 0.1% to 80% using a simple statistical model of variability are shown in (G-I). Both analyses of mutation data from Phallen et al (2017) and simulation data showed a significant increase in CV as MAF decreases. For example, given a maximal MAF of 1%, the real 95% uncertainty in MAF estimate was shown to range from -50% to 50% (0.5% MAF to 1.5% MAF). Thus, a greater relative reduction is required to determine elimination of ctDNA for lower maximal MAF values. Based on these results, complete elimination of cell-free tumor load (to either 0% max MAF or undetectable PA) was deemed to be the most appropriate threshold for precise determi [...]
Genes (7): NRAS, PIK3CA, EGFR, ERBB2, KRAS, TP53, BRAF
